Source: Rummagene, which extracts columns of genes from supplementary tables. Genes are given as human symbols even where the study used another organism, and not in the table's order.

Genes (7): TENM3, EGFR, FGFR3, PTPRT, AXIN1, CDK12, RAD21
Column: mmc1.pdf-16-Gene; mmc5.pdf-25-Gene

Genes (1017): DDR2, NOTCH1, HMCN1, CD274, BCL2A1, SVEP1, TCERG1, DNMT1, ERRFI1, WDR90, FASLG, RYR2, NUP98, SEC31A, STAG1, TBX3, BRD2, KAT6B, SRSF7, GFRAL, HECW1, PRKAA1, CDKN2B, CUL3, PSMB5, SLC22A16, DNAH6, FGF6, ABCG2, WWP2, CADM2, BCLAF1, RUNX2, LYN, LRP4, BCL2, POLE, PLXNB2, TCP11, TFE3, CCNB3, YY1AP1, PTPRF, EPHA1, PARP1, MRE11, SH3PXD2A, TP53BP1, SMAD4, CEBPA, KDM5A, HEY1, TSHR, CRTC1, NLRC3, CRNKL1, CDK12, GALNT12, NCF4, ATRX, DYSF, TCF3, ASPM, NSD1, SUZ12, EML4, DNMT3A, ZNF638, FUS, TOP2A, OPCML, CYP2D6, ASCL4, RHEB, FCGR1A, MYH11, CYP1A1, ASXL1, MYCN, RAD51B, COL5A2, CDH23, ACVRL1, RYR1, H2AC16, PAX3, HDAC4, ZMAT3, SMO, SHH, SRGAP1, SMAD3, CLDN18, AXIN2, POU2AF1, LEF1, MNX1, PDGFB, MET, RPS6KB1, NKX3-1, ZNF521, SMAD2, FOXQ1, RXRA, BCL2L11, AFF1, SLC34A2, AKT2, TFDP2, ESR2, REL, PTPRD, NRAS, SOS1, IL6ST, ETV1, IRS2, LZTS1, DOT1L, NCSTN, RUNX1, CHD1L, ABCC1, CLTC, NCOA4, FRG1, EPHA4, PASK, CNTN1, DDX5, NF2, LRP1B, CSF1, AURKA, NBN, CASP1, TXNIP, FOXO3, PMS1, GNA13, HIP1, OBSCN, ERBB3, ACTG2, CRLF2, DLC1, CNOT3, TGFBR3, DIS3L2, ROCK1, ARID2, ATM, RAD51D, BCR, OGDH, RBM10, TLL2, FYN, KCNQ2, RHOT1, GLI3, PTCH2, CDK4, LSMEM1, CLCC1, ATP2B3, SOX9, AMOT, TYMS, TNN, PPM1D, RHOA, CHD6, AFF2, MAP2K2, EXT1, TRIM58, HOXA13, EPPK1, G3BP1, H2BC5, TBX15, IGF2, FANCC, CSNK1G3, EZH2, DTX1, HNF1A, PAX5, PBRM1, ATP11B, PC, PREX2, HSP90AA1, JARID2, MEN1, PAG1, NAP1L1, CYP2C19, ASH1L, SLIT1, MN1, IL6, BAP1, STAT5A, BRCA1, TGFBR2, TMPRSS2, BCOR, BUB1, CYP1B1, PCLO, INHBA, CNOT4, LRRK2, RAD54B, RPL22, ADCY1, H2BC12, PHF1, NR1I2, KDM2B, RECQL4, PRDM16, EPHB2, MPO, FNDC4, CHD3, DNAJC11, SPEN, POLQ, H1-2, MMP2, DHX9, EPHA7, MSR1, CACNA1E, ERBB2, FLI1, TLE1, CBR1, SMC1A, NFE2L2, ARFGEF2, MIB1, TUSC3, MACF1, TP53, PMS2, WWOX, FANCG, EME2, KDR, USH2A, OR11G2, DAXX, STAT3, DDX3X, EPHA2, MIOS, OR6F1, MNDA, GSTP1, TSHZ3, ZFHX3, MAP3K13, BBS9, ANKRD30B, ASMTL, FMN2, RB1, MLH1, AKAP9, SMC1B, SLC22A2, PTPRK, TLX3, HNRNPDL, PTGS1, KAT6A, CDKN1A, IRF2, EBF1, CYLD, BMPR1A, AR, GPX1, SDHC, AMER1, SRD5A2, INPP5D, GIGYF1, ZNF750, XRCC1, PIK3R2, MAD1L1, SMARCE1, KDM3B, POM121, CD5L, GKN2, HCN1, DPYD, GNA12, VIM, CDK13, CD22, TNFAIP3, RASA1, PLAC8, SRGAP3, NBPF1, CBR3, FGF3, FBXW7, SUFU, CHEK2, RAC1, LRRC7, TYRP1, ANK3, PRKDC, IL1RAPL1, CTNND1, SBDS, H2AC11, TSC2, ROBO3, SPTA1, FGF14, BCL3, CCT5, EPHB6, CDKN1B, UMPS, CREB3L1, EIF2AK3, TBX22, CYBA, NUP107, CCNA1, CCND2, BLM, TPM3, SMURF2, NUP210, RUNX1T1, PTK2, UBE2D2, LRP6, PTGS2, FN1, SERP2, MECOM, RNF43, PIK3C2B, ATR, RNF213, C3orf70, AGO3, ALK, CHD9, BNC2, FLNC, MYCL, B2M, PABPC1, PIK3CA, PCSK6, BRIP1, IKZF2, XRCC3, CHD8, NFE2L3, NCOR2, PRX, CYP2A13, LAMA2, JAK2, BRSK1, IFNG, ZFP36L1, ETV5, SUCLG2, NTHL1, MED12, MSH6, MYO3A, SDHB, SYK, C1S, PLCG1, F8, COPS2, ELN, CTNNA1, ITK, DICER1, FAT3, STAG2, ABCB1, KDM6A, FGFR1, MUC5B, ACACA, RAD21, NOTCH4, AFF4, H1-4, EMSY, KIF5B, WASF3, FLCN, CHD1, HOXA9, TLR4, HRAS, GLI1, SOX10, COL26A1, BIRC2, TSC1, MAML3, BTLA, IDH1, GSTM5, PPP1R17, CCND3, IGF2R, BCL2L1, LIFR, DIAPH1, EPHB1, ARAF, PPP2R1A, ELF1, PLK1, DMD, SCUBE2, MAP3K1, PRKAR1A, NTRK2, ZNF814, PGR, TRIO, BARD1, ESR1, SYNCRIP, SNTG1, EPS15, ASXL2, CSMD3, PRKN, EPAS1, POTEG, RSPO2, NUMA1, ROBO1, CDH11, IGSF10, PIP5K1A, TENM3, PAK3, COL5A3, FAT2, FGF23, ARHGAP29, H2BC17, BCL11B, KLHL6, RAD50, NR2F2, HOXA11, ACVR2A, PCDH18, SETBP1, BCAS1, PTPN11, PIK3R1, ANKRD36B, COL5A1, KMT2D, PDILT, PTCH1, DEK, ACTG1, TRIM24, BRCA2, MYH14, ZNF217, SEMA6A, CSF1R, KMT2A, U2AF1, H2BC11, CACNA1D, NQO1, CDH18, CTLA4, EZR, RELN, MAML2, GRB7, EP300, ARNT, EIF3A, RPGR, FOXA1, PRRX1, BTK, RGS3, EXT2, MMP11, EPHB4, RIT1, MGA, CTCF, EEF1A1, RET, HOXC13, BRWD1, PTPRJ, MYBL2, FCGR2A, ARID1B, TMEM132D, LRP2, DNM2, MITF, PAX7, ZNF804B, TRERF1, SDHAF2, MTHFR, GLB1L3, RSPO3, MDH2, ELOC, FRMPD4, KLF4, ERCC2, CSF3R, EIF4G3, PIK3CG, ROS1, CDH1, MEF2C, C8orf34, SMARCB1, EGFR, GPC3, SNCAIP, PKHD1, HLF, COL1A1, GRM3, GNAS, PTPRU, CREBBP, TOP1, CD74, ARFGEF1, RFC1, PTPRT, CDA, DHX35, LRTM3, TAF1L, UGT1A1, MYC, JAK1, SF3A1, RHOH, KRTAP5-5, CHFR, MYD88, GSK3B, AXL, NR4A2, PCSK7, AXIN1, ERBIN, EGR3, H2AC6, MAP2K4, KEL, MPL, HOXD11, UPF3B, FZD1, MSH4, NCOA2, ABL2, NIN, TUBB3, H3-3A, CYP19A1, HSP90AB1, NTRK3, PDCD1, SLIT2, NSD2, HSPH1, FGFR4, FH, GAB2, PTPN13, ZIC3, CPS1, FAP, FOXA2, IRF4, SEMA3A, KDM5C, CSNK2A1, AHNAK, SIN3A, ATP12A, FANCD2, ARAP3, KNSTRN, GABRA6, ROBO2, RAF1, XBP1, ADGRL2, MTOR, SDHA, KLB, STAT1, WNK1, CARD11, CBLB, FLT4, SFPQ, MAP2K1, SGCZ, GNA11, ANKRD30A, TGM2, SPSB4, H1-3, APC, ERBB4, SSX1, ELAC2, ERCC3, TCL1A, AFF3, AKT3, RARA, MS4A1, BMPR2, ACIN1, IDH2, CCND1, IGF1R, MSH2, CHEK1, SEMA3E, HERC2, RASGRP1, CRKL, OR5L2, IKZF3, PRF1, MAGI2, FXR1, FCGR3A, BIRC3, WNT5A, FLT3, H3-5, ELF4, SRSF2, NRXN1, CBFB, APEX1, STK11, PKD1L2, SLC1A2, SERPINB3, BRD3, PDGFRB, TEC, SDHD, MLLT6, AURKB, TMEM127, OR4A15, PDGFRA, NDUFA13, MAGOH, HOXD13, SERPINB4, GNG2, NPM1, XPO1, IGLL5, CAMTA1, MSN, FGF10, HSPA8, ZFP36L2, TP63, FGFR2, CTNNB1, NOD1, SULT1A1, CD33, LRP5, MTRR, THBS1, TNPO1, WIPF1, RAC2, H3C2, FOXL2, GATA2, ATP1A1, RAD51, DRGX, EPHA5, CHN1, PDK1, TRRAP, NOTCH3, MKI67, VEGFA, FAM135B, MYH10, CUX1, MSH3, CLSPN, PBX1, LPP, ACVR1B, PALB2, KMT2C, INPP4A, TCF7L2, GATA3, TAF15, TERT, IFITM3, FKBP5, ABCA13, BRINP3, TRAF5, IRF6, EPOR, APOBEC3B, P2RY8, ZNF384, PER1, CHD4, MUTYH, ANKRD27, SERPINA7, CHI3L1, RICTOR, SYNE1, PRKCB, ADGRA2, HSPD1, FAM131B, SMARCA4, CASP8, BCORL1, MYH9, PLCG2, THRAP3, CIITA, PIK3CB, ZBTB16, ARID4B, ITGB3, EPC1, PTEN, PIK3C2A, NTM, ATIC, CYP3A5, HSD3B2, TJP1, PTPRB, POM121L12, ITSN1, MLH3, CSNK1A1, PDCD11, CDC73, RPTOR, ACTB, CNTN5, RNASEL, VEZF1, KCNJ5, PDCD1LG2, COL2A1, TFDP1, NDRG1, DOCK2, IKZF1, POT1, BAZ2B, NOTCH2, EWSR1, FAS, BRD4, SLX4, PSIP1, TAL1, SOD2, ARID1A, FMR1, TYR, SF1, OR4C6, NF1, CDKN2A, RAB35, YBX1, SF3A3, IL7R, TSHZ2, ADAMTS5, PTPRO, NTRK1, PCK1, VHL, CAPN7, SPRR3, TOP2B, NOS3, SOX2, MCC, NAV3, CILK1, FGFR3, IMPG1, H2AC17, BRAF, GUSB, SETD2, SNX29, OMD, ETS1, PTPN2, TTL, KRAS, PPP6C, ZC3H11A, ECT2L, PAK1, ASTN1, GLI2, MCL1, POLR2B, PDE4DIP, SLC16A1, WDTC1, NUTM2A, PRAM1, MDM4, AKT1, PRDM1, CCT6B, SLC67A1, DDR1, ETV6, BCL9, CTNNA2, ALB, HSD3B1, TENT5C, CDK6, DUSP22, ZFPM2, MDM2, GMPS, THBS2, TUBA3C, TCF4, PSG2, ANGPT1, OR2T4, USP6, HDAC1, NUTM1, SRC, IL21R, ADAM29, ARHGAP35, CBL, EPHA3, IFITM1, DOCK7, LCP1, MRTFA, SLCO1B3, CNTNAP1, CKS1B, CLP1, MYB, FAT1, SETDB1, PABPC3, FUBP1, CIC, NCAM2, RANBP2, JAK3, RINT1, ABCC11, ELF3, PIK3C2G, C1QA, FLT1, MAX, NCF2, KALRN, NFATC4, FANCM, WT1, KEAP1, SF3B1, CDKN2C, P4HB, CCT3, NCK1, ELL, ING1, FAT4, TPR, PLXNA1, ERG, MLLT3, L3MBTL1, SOX17, CDK8, TBL1XR1, SUCLG1, BCL11A, USP8, PSMB1, FANCA, MCM3, GNAQ, ABL1, WSCD2, TGFBR1, CRYBG3, TET2, CYP3A4, CSMD1, PHF6, ERCC1, SPOP, IKBKE, TTF1, ABRAXAS1, GRIN2A, PIK3R3, KIT, NCOR1, IFNGR1, INPPL1, HDAC9, CASQ2, HGF, UBR5, RBL1, LGALS8, CYP2C8, POLD1, BPTF, KLK1, HCLS1, FCGR2B, PPARG, PLCB1, TAF1, DCC, XPC, MAPK3, RAD51C, WWP1, SI, ELMO1, TRPC5, ARHGAP26, ABCC2, FLG, XRCC2, FOXP1, TCF12, HOXA3, NEB, PLAG1, SLC22A3, VDAC2, INPP4B, HOXB13, TP73, H4C9, FCRL4, CNTNAP5, FGF4, NSD3, G3BP2, PRKCI, CCNE1, MAPK1, NRP2, EPCAM
Column: mmc4.xlsx-Table_S2-Gene_name

Paper: PMC13522778
